Source: Rummagene, which extracts columns of genes from supplementary tables. Genes are given as human symbols even where the study used another organism, and not in the table's order.

Genes (376): ABCA13 ABCB7 ABLIM1 ACACB ACVR1 ADAM33 ADAMTS4 ADAMTS6 ADGRL2 AGGF1 AGTR2 AHI1 AKAP11 AKAP17A ALCAM ALDH3B2 ALPI ANKUB1 AP4E1 AP5B1 APBA2 APBB1 APBB2 ARID3A ARL8B ASB13 ASB6 ATP10B ATP6AP2 ATP7A AVPI1 B4GALT7 BAX BAZ2B BCL11A BIK BMP3 BPGM BTBD3 BTBD7 BTNL3 C1GALT1 CA10 CALN1 CAPN13 CCDC197 CCDC92 CCKBR CCL11 CCL17 CCL19 CCL28 CCNA2 CCNC CCT6A CD300A CDH20 CDK19 CDKN1B CEBPG CEP55 CHRFAM7A CIDEA CKLF CLCN3 CLSPN CNOT4 COLEC12 COX7A2 CPA3 CPNE4 CPNE5 CRISP1 CSF1 CSTF2T CTHRC1 CUL5 CXCL5 CYB5R4 DCK DCP2 DCPH1 DCUN1D3 DDX6 DICER1 DIPK2A DLG2 DLX6 DMRT2 DNAAF6 DNAH3 DNAJB4 DNMT1 DNMT3B DPT DRC9 DSG1 DTX4 EML4 ENPP6 EOGT EPB41 ERICH5 ETV7 EYA4 FAM81A FBXO28 FBXW11 FCAR FETUB FLOT2 FOXN4 FOXP1 FSCB FXYD2 FYB2 FZD5 GADD45A GAS1 GDF9 GDNF GFRA1 GLI3 GLRX5 GMPPB GNAI2 GPHB5 GPR143 GPRC5A GSTCD GTSF1L H2AZ1 HAVCR1 HEMGN HEY2 HIF1AN HLA-A HLA-C HLA-G HMGB1 HMGB3 HMOX1 HRH4 HSP90AA1 IFT38 IGFBP5 IGFBPL1 IGSF1 IGSF10 IL13RA2 IL21R IL23R INHBA INKA2 ITGA5 ITGB8 ITSN2 IZUMO2 JARID2 JMJD4 KCNJ16 KCNJ6 KCNQ2 KCTD14 KDM1B KHDC4 KHDRBS2 KIAA2013 KIF2C KLF6 KLHL12 KLRC1 KLRK1 KPNA4 LACRT LAMC2 LARP4 LCA5 LCN9 LEPROTL1 LHCGR LIPC LNPEP LOXL1 LPL LRP4 LYSMD1 MACROH2A1 MAP3K9 MARCHF2 MAST1 MATN3 MAZ MCM10 MECP2 MEP1B MKX MLEC MLH1 MORF4L1 MRPL28 MRPS27 MT-ND2 MT4 MTMR10 MTX3 MUC13 MYF5 MYO3A MYOM1 NCKIPSD NCS1 NDN NDRG1 NIN NLGN4X NME5 NOL10 NONO NOX4 NPEPL1 NPTX1 NR3C2 NRAS NTN1 NXPE3 OBI1 OR1A1 OSBP2 OSBPL11 OTUD4 OVOL1 PATL1 PCDHA4 PCNX1 PDIK1L PDSS1 PDZK1 PHACTR2 PIK3CA PIK3CG PKP1 PLA2G12A PLPP4 PLXDC2 PNLIPRP2 PNPLA2 POC1A POU4F3 PPP1R3A PPP2R3A PPP6R1 PRKAA1 PRKAB1 PRKD3 PRNP PROKR2 PROX1 PSG2 PSG9 PTGER2 RAB12 RAB14 RAB34 RAB3B RAPH1 RASSF6 RBM23 RBM38 RBM8A RCC2 REDIC1 RFT1 RFX3 RGMA RHAG RHOF RHOV RNF150 ROCK1 ROPN1L RORC RPIA RPS6KA4 RTL3 RTN4 RUNX3 S1PR2 SAG SARAF SECISBP2L SERAC1 SESN3 SESTD1 SH3PXD2A SIK1 SIRT4 SLC12A7 SLC22A3 SLC22A5 SLC25A18 SLC32A1 SLC38A2 SLC39A11 SLC6A19 SLC7A11 SLCO4C1 SMARCA1 SNAI2 SNAPIN SNRPD1 SORD SOS2 SOX11 SPINT4 SPZ1 SRSF10 SSR3 ST6GALNAC5 STARD13 STEAP4 STON2 STS STX16 STX6 SUMF1 SUMF2 SYNCRIP SYNE1 SYNE2 TACC1 TBL1XR1 TCF7L2 TENT2 TEX13A TGM7 TKTL2 TMEM127 TMEM14A TMEM266 TMEM47 TMPRSS11A TNRC6A TNRC6B TOM1L2 TOMM70 TPGS2 TPTE2 TRDN TTLL1 TUBA8 TUBAL3 TUBG1 TXNIP UBE2D3 UGT8 UHMK1 USP33 USP48 UTS2 VCF1 VGLL2 VPS37A VPS37B WASL WNT2B YPEL1 YPEL4 YWHAB ZCCHC2 ZDHHC15 ZDHHC17 ZDHHC6 ZFYVE26 ZIC5 ZPLD1
Column: 40104_2024_1008_MOESM3_ESM.xlsx-MiRTarBase_UP_OF-EVS-Unnamed_4

Genes (1821): AARS2 ABCA13 ABCB7 ABCC5 ABCD3 ABHD12 ABHD17B ABHD5 ABI2 ABLIM1 ACACB ACBD5 ACKR3 ACOT13 ACSL3 ACTR8 ACVR1 ACVR2A ACVR2B ADAM10 ADAM22 ADAM33 ADAMTS4 ADAMTS5 ADAMTS6 ADCY1 ADCY7 ADGRL2 ADNP ADNP2 ADRM1 AEBP2 AFF1 AFF4 AGFG1 AGGF1 AGO1 AGO2 AGTR2 AHDC1 AHI1 AK4 AKAP11 AKAP13 AKAP6 AKAP9 AKIRIN1 AKR1A1 AKTIP ALCAM ALDH3B2 ALDOA ALMS1 ALPI ALS2 ALYREF AMER2 AMIGO2 AMOT AMPD3 AMPH ANAPC13 ANAPC5 ANGPTL4 ANK3 ANKH ANKRA2 ANKRD44 ANKRD49 ANKRD50 ANKRD52 ANKUB1 ANO2 ANP32A ANXA4 AP1G1 AP1G2 AP2M1 AP3B1 AP3M1 AP4E1 APBA2 APBB1 APBB2 APC APH1A APLP2 APOL6 APOLD1 AQP3 ARCN1 ARF1 ARF4 ARFGEF1 ARFGEF3 ARFIP1 ARFIP2 ARHGAP35 ARHGAP5 ARHGEF17 ARHGEF9 ARID1A ARID3A ARID3B ARL14 ARL2BP ARL4A ARL6IP1 ARL8B ARMC10 ARMC5 ARPC1A ARPP19 ARPP21 ARRDC3 ARSJ ARVCF ASB13 ASPH ASPHD1 ASPNAT ATAD2B ATF7IP ATG13 ATG16L1 ATG3 ATG4B ATL3 ATM ATP10B ATP11A ATP1A1 ATP2B4 ATP5F1B ATP5F1E ATP5ME ATP5MJ ATP5PB ATP6AP2 ATP6V0D1 ATP7A ATP8A1 ATXN1 ATXN10 ATXN1L AVL9 AVPI1 AXL B2M B3GALT5 B3GAT3 B4GALT1 B4GALT5 B4GALT6 BAALC BABAM1 BACE2 BACH1 BAX BAZ1A BAZ2A BAZ2B BBOF1 BBX BCAT1 BCCIP BCHE BCL11A BCL2L11 BCL2L13 BCL2L2 BCL3 BCL7A BCL7B BCLAF1 BCOR BDNF BEND3 BHLHE41 BIK BLTP2 BNIP2 BPGM BPNT1 BROX BRPF1 BRWD1 BTBD1 BTBD3 BTBD7 BTG2 BTG3 BTN3A1 BTNL3 BTRC C10orf88 C11orf42 C17orf78 C19orf12 C1GALT1 C1QTNF6 C1orf21 C2CD3 C2orf42 C2orf69 C6orf120 C6orf62 CA10 CA13 CAB39 CACNB4 CACNG6 CADM1 CADPS CALD1 CALM1 CALN1 CALR CAMSAP2 CAMTA1 CAND1 CANX CAP1 CAPN13 CAPN2 CAPNS1 CAPS2 CASP4 CASP9 CAST CASZ1 CAV2 CAVIN1 CBL CBX3 CBX6 CBX8 CBY1 CCDC152 CCDC186 CCDC197 CCDC28A CCDC50 CCDC6 CCDC68 CCDC92 CCL11 CCL17 CCL19 CCL28 CCL5 CCN1 CCN2 CCNA2 CCNB1 CCNC CCND1 CCND2 CCNF CCNG1 CCNI CCP110 CCT4 CCT6A CD164 CD274 CD300A CD83 CDC20 CDC27 CDC42EP2 CDC6 CDC7 CDCA5 CDH1 CDH20 CDH7 CDK10 CDK12 CDK14 CDK19 CDK5R1 CDK6 CDK8 CDKN1A CDKN1B CDKN1C CEBPD CEBPG CELF1 CEMIP2 CEND1 CENPF CENPP CEP350 CERS5 CERS6 CFAP97 CFL2 CHAC1 CHCHD3 CHMP3 CHMP4B CHST15 CIAO2B CIDEA CIT CKB CKLF CLCN3 CLCN6 CLDN1 CLN6 CLPTM1 CLSPN CLTC CMC2 CMIP CNIH4 CNOT1 CNOT11 CNOT4 CNOT6 CNOT7 CNTN4 COL4A1 COLGALT1 COPB1 COPS2 COPS5 COPZ1 COQ9 CPA3 CPEB4 CPM CPNE5 CREB1 CREB3L2 CRIM1 CRIPT CRISP1 CRKL CRTC1 CRTC3 CRY2 CRYBG1 CSDE1 CSE1L CSF1 CSGALNACT1 CSNK1A1 CSRNP3 CSRP1 CSTF2T CSTPP1 CTHRC1 CTNNA1 CTNND2 CTSA CUL1 CUL3 CUL5 CUL7 CUX1 CX3CR1 CXCL1 CXCL2 CXCL5 CXCL8 CYB5R4 CYBRD1 CYLD CYTH3 CYYR1 DAG1 DAZAP2 DCAF11 DCAF16 DCAF7 DCBLD2 DCK DCP1A DCP2 DCPH1 DDAH1 DDB1 DDHD2 DDIT3 DDR1 DDR2 DDX3X DDX6 DECR1 DEDD DEK DENND11 DENND1B DENND2D DENND4B DERL2 DHCR24 DHX36 DICER1 DIO3 DIP2B DIPK2A DKK1 DLG2 DLGAP1 DLX2 DLX6 DMD DMPK DMRT2 DMXL1 DNAAF6 DNAH3 DNAJB12 DNAJB4 DNAJB9 DNAJC21 DNAJC3 DNAJC5 DNAJC8 DNM3 DNMT1 DNMT3A DOCK6 DOHH DOK4 DPH3 DPPA4 DPT DPY19L4 DQX1 DR1 DRC2 DRC9 DSCC1 DSEL DSG1 DSG2 DSTYK DTYMK DUOX1 DUS1L DUSP1 DUSP2 DUSP4 DUSP5 DUSP6 DUSP7 DUSP8 DYNC2H1 DYNLL2 DYNLT1 DYRK1A DYRK1B E2F3 E2F5 EAPP ECPAS EEF1G EFHD2 EFNA1 EGR1 EHD3 EIF4B EIF4G2 EIF4H ELF3 ELL ELMOD2 ELOA ELOC ELOVL1 ELOVL4 ELOVL5 EML1 EML4 EMP1 ENDOD1 ENO1 ENPP2 ENPP6 ENTREP3 EOGT EP300 EPB41 EPB41L2 EPDR1 EPM2A EPPK1 EPS15 ERCC4 ERCC6 ERICH5 ERLIN1 ERMP1 ERO1B ERRFI1 ESYT1 ETNK1 EWSR1 EXTL3 EYA2 EYA4 EZR F3 FA2H FAM120A FAM120C FAM135A FAM13B FAM161A FAM168B FAM199X FAM20A FAM219A FAM222B FAM234A FAM3C FAM81A FANCD2 FARSB FASN FASTKD4 FBXL3 FBXO28 FBXO30 FBXW11 FCAR FCMR FDFT1 FDPS FEM1B FERRY3 FES FETUB FEZ2 FGD5 FGFRL1 FHL1 FJX1 FLNA FLOT2 FMR1 FNBP1 FNDC1 FNDC3A FNDC3B FNTB FOS FOXF2 FOXN2 FOXN4 FOXO3 FOXQ1 FRMD6 FRS2 FRY FSCB FXR1 FXYD2 FYB2 FYCO1 FYN FYTTD1 FZD10 FZD4 FZD6 GAB1 GABPB1 GABRE GALNT1 GALNT5 GART GAS1 GBF1 GBP3 GBX2 GCLC GCNT4 GDF15 GDF9 GDI1 GDNF GEMIN7 GET1 GFPT1 GFRA1 GGNBP2 GLCCI1 GLCE GLRX GLRX5 GLT8D2 GLUD2 GMFB GMPPB GNA11 GNAI1 GNAI2 GNAS GNB1 GNB5 GNG11 GNPDA1 GNPNAT1 GNPTAB GNS GOLT1B GPAM GPAT3 GPD2 GPHB5 GPI GPR137C GPR143 GPR161 GPRC5A GPRC5C GPSM2 GREB1L GRIA2 GRIN2A GRINA GRK3 GRM3 GRPEL2 GSPT1 GSTCD GTF2A1 GTF2H1 GTF3C2 GTF3C4 GTSF1L GUCY1A1 GXYLT1 H2AC4 H2AX H2BC21 H3C10 H3C4 HAUS8 HAVCR1 HBP1 HBS1L HCCS HCFC2 HEATR1 HECTD1 HEMGN HERC5 HERPUD1 HES6 HEY2 HHAT HIBCH HIC2 HIF1A HIF1AN HIPK1 HIRA HIVEP2 HK2 HLA-A HLA-B HMCES HMG20B HMGA2 HMGB1 HMGB3 HMGCR HMGCS1 HMGXB3 HMOX1 HMOX2 HNRNPA2B1 HNRNPA3 HNRNPH3 HNRNPM HOPX HOXD11 HPS1 HPS5 HPS6 HPX HRH4 HSD17B7 HSP90AA1 HSP90B1 HSPA1L HSPA4L HSPA5 HSPA8 HSPB1 HSPD1 HSPE1 HSPH1 HUWE1 IARS1 IDH1 IDH3A IDI1 IER3 IER5L IFI30 IFI44 IFIT1 IFIT2 IFIT3 IFNAR2 IFT172 IFT38 IGF1R IGF2BP1 IGFBP5 IGFBPL1 IGSF10 IKBIP IL13RA1 IL13RA2 IL21R IL4R IL6 IL6ST IMMT INHBA INHBB INO80 INSIG1 INSL4 INSR INTS14 INTS3 IPO4 IPO5 IPO7 IQGAP1 IQGAP2 IRF2BP2 IRF2BPL IRF3 ISCU ISG15 ISG20 ITGA5 ITGAV ITGB8 ITPK1 ITSN2 IZUMO2 JARID2 JPT2 KANSL1 KARS1 KAT14 KAT7 KBTBD2 KCNC1 KCNJ10 KCNJ16 KCNJ6 KCNK3 KCNMA1 KCNQ1 KCNQ2 KCTD14 KCTD16 KDM1A KDM1B KDM2A KDM3B KDM5A KERA KHDRBS2 KHNYN KIAA1328 KIF14 KIF18A KIF23 KIF2C KIF5B KLC2 KLF17 KLF4 KLF5 KLF6 KLHDC2 KLHL12 KLHL15 KLHL5 KLRC1 KLRK1 KMT2A KPNA2 KRAS KRR1 KRT17 KRTAP9-4 KTI12 LACRT LAMA2 LAMC2 LAMP1 LAMP2 LARP4B LATS2 LBR LCA5 LCN9 LCOR LCORL LDLR LEMD2 LENG8 LEPROTL1 LGALS8 LHCGR LHFPL2 LIAT1 LIMK1 LIMS1 LIN7C LINS1 LIPA LIPC LIPH LMAN1 LMBRD2 LMLN LMNB1 LMO4 LNPEP LONRF1 LONRF2 LOXL1 LPL LPP LRATD1 LRATD2 LRCH3 LRIG1 LRIG3 LRP4 LRP5 LRPPRC LRRC32 LRRC8B LTAP1 LTBP1 LTK LURAP1L LY6G5B LYPLAL1 LYSMD1 LYSMD2 LZTR1 MACIR MACROH2A1 MAF1 MAL2 MALT1 MAN1A2 MAP1B MAP2K6 MAP3K21 MAP3K8 MAP3K9 MAP4K3 MAPK1IP1L MAPK6 MAPKAPK2 MAPRE2 MAPRE3 MARCHF2 MARCHF7 MARCKS MARK1 MAST1 MAST4 MAT2A MATN3 MATR3 MAZ MBD3 MBNL1 MBOAT2 MCM10 MCM4 MDM2 MDM4 MECP2 MED13 MED14 MED23 MEGF8 MEIS1 MEP1B MESD METTL16 METTL2A MEX3C MFF MFSD12 MFSD6 MICAL2 MID1IP1 MIDEAS MIGA1 MINDY2 MITF MKNK2 MKX MLLT10 MLLT11 MLLT6 MLYCD MMD MMP16 MMS22L MNT MOB1A MOB4 MOK MORF4L1 MOSPD1 MPRIP MPV17 MREG MRPL13 MRPL28 MRPL42 MRPL44 MRPL50 MRPS10 MRPS27 MRPS30 MRPS7 MRTFB MRTO4 MSH2 MSMO1 MT1F MT4 MTA2 MTA3 MTCH2 MTDH MTF1 MTMR1 MTMR10 MTMR2 MTMR4 MTMR6 MTMR9 MTSS2 MTX3 MUC13 MUTYH MYB MYBL1 MYC MYCBP2 MYCN MYDGF MYEOV MYF5 MYH6 MYO10 MYO5A MYO9A MYOM1 MYZAP NAA15 NAA30 NAA38 NAA50 NANS NAP1L1 NAP1L2 NASP NAT14 NAV2 NCAPD2 NCBP1 NCEH1 NCF2 NCKAP1 NCKAP5 NCKIPSD NCLN NCOA1 NCOA2 NCOA4 NCS1 NDC1 NDE1 NDEL1 NDN NDUFA2 NDUFC2 NDUFV1 NECAP1 NEK6 NELL1 NEURL1B NEURL4 NFAT5 NFIA NFIB NFKB1 NFYA NFYB NID1 NIN NKIRAS2 NLGN4X NME1 NME5 NMRAL1 NNAT NNMT NOC2L NOL10 NOL4L NOP9 NOX4 NPAT NPC1 NPDC1 NPR2 NPTN NPTX1 NPTXR NPY1R NR1D2 NR2C2 NR3C2 NRARP NRAS NRBP1 NRP1 NRTN NSD3 NSMF NTN1 NTNG1 NUAK1 NUCKS1 NUDT4 NUDT5 NUFIP2 NUP133 NUP153 NUP155 NUP58 NUP93 NXPE3 OASL OBI1 OLFM1 OPA1 OPTN OR1A1 ORC6 OSBP2 OSBPL11 OTUD4 OTUD7B PACRGL PAFAH1B1 PAFAH1B2 PAICS PALB2 PALS1 PAN2 PAN3 PANK1 PANK3 PANX1 PAPPA PAPSS1 PAPSS2 PARP1 PARP12 PARS2 PATL1 PBXIP1 PCBP1 PCCB PCDHA4 PCDHA7 PCDHGB7 PCLO PCNX3 PCNX4 PCSK1 PDCD2 PDE2A PDE3A PDE4D PDE4DIP PDE7A PDIA3 PDIA4 PDK4 PDPR PDS5A PDSS1 PDZD2 PDZK1 PEAK1 PEG10 PER2 PEX5L PFAS PGAM1 PGAP4 PGM2L1 PGR PGRMC1 PGRMC2 PHAX PHF3 PHIP PHKA1 PHKG2 PHLDB2 PHLPP1 PHTF2 PIAS1 PICALM PIEZO1 PIGM PIGS PIGW PIGX PIK3CA PIK3CG PIK3R1 PIK3R3 PIKFYVE PIP4K2A PITPNM2 PKDCC PKP1 PLAGL1 PLCG1 PLEKHA3 PLEKHB2 PLEKHM2 PLEKHO2 PLK1 PLOD2 PLSCR4 PLXDC2 PMAIP1 PNISR PNMA1 PNPLA2 PNPLA6 POGK POLDIP2 POLR2H POU2F1 POU3F2 POU4F3 PPARD PPARGC1B PPIB PPIF PPIG PPIP5K2 PPM1A PPM1F PPM1L PPP1CB PPP1R10 PPP1R12A PPP1R12B PPP1R15B PPP1R37 PPP1R3A PPP2R2A PPP2R3A PPP2R5C PPP3R1 PPP4R3A PPP6R1 PPP6R3 PPRC1 PRDM9 PRELID3B PREPL PRICKLE2 PRKAA1 PRKCB PRKD3 PRNP PROKR2 PROX1 PRPF8 PRRC2C PRTG PRUNE2 PRXL2C PSCA PSEN1 PSG2 PSG5 PSG9 PSIP1 PSKH1 PSMA7 PSMB6 PTAR1 PTCD3 PTEN PTGER2 PTGES3 PTGFRN PTGS2 PTK7 PTP4A1 PTPN14 PTPN23 PTPRA PTPRD PTPRE PTPRJ PUM2 PURB PVR PWWP3A PYROXD2 QKI QRICH1 QSER1 QSOX2 RAB10 RAB11A RAB11FIP3 RAB12 RAB14 RAB1B RAB23 RAB31 RAB34 RAB3B RAB40B RAB5A RAB6A RAB8B RABEP1 RABGEF1 RABL6 RAD21 RAD50 RAD54L2 RAET1E RAG1 RAI14 RALBP1 RALGAPB RALY RANBP2 RAPGEF3 RAPH1 RARA RASA2 RASSF6 RASSF8 RASSF9 RBCK1 RBM18 RBM19 RBM33 RBM38 RC3H1 RC3H2 RCOR1 REDIC1 REEP2 RELCH RELN RELT REST RETREG2 REV3L RFK RFX3 RFX7 RGMA RGS2 RHAG RHBDD1 RHOF RHOV RIBC1 RIMKLB RIMOC1 RIPK4 RLIM RMDN3 RMND5A RNF10 RNF103 RNF115 RNF125 RNF138 RNF141 RNF145 RNF150 RNF182 RNF2 RNF217 RNF44 RNPEPL1 ROBO1 ROCK1 ROPN1L RORA RORC RPF2 RPIA RPL11 RPL23A RPS29 RPS6KA3 RPTOR RRAGB RRM2 RRM2B RRP15 RSBN1L RSL1D1 RSRP1 RTL3 RTL8B RTN3 RTN4 RUBCN RUNX3 RYR2 S100A10 S1PR1 SACM1L SACS SAE1 SAG SALL4 SAMD12 SAMD15 SAMTOR SANBR SARAF SASH1 SAT1 SATB2 SBF2 SC5D SCAF11 SCARA3 SCD SCIN SCML1 SCOC SEC23A SEC23B SEC23IP SEC31A SECISBP2L SEH1L SELENOF SELENOI SEMA4C SENP2 SENP3 SENP5 SEPTIN11 SERAC1 SERBP1 SERINC1 SERPINE1 SERPINE2 SESN2 SESN3 SESTD1 SET SETD7 SETX SF3A2 SF3B3 SFT2D2 SFXN1 SFXN5 SGCB SGIP1 SGK1 SHISAL1 SHMT2 SHOC2 SIGMAR1 SIRPB1 SIRT7 SIVA1 SIX4 SKIC3 SKOR1 SLC11A2 SLC12A2 SLC12A7 SLC16A6 SLC16A9 SLC1A2 SLC1A3 SLC20A2 SLC22A15 SLC22A23 SLC22A3 SLC22A5 SLC25A18 SLC25A24 SLC25A28 SLC25A3 SLC25A36 SLC25A38 SLC25A44 SLC2A1 SLC2A3 SLC32A1 SLC35F6 SLC37A3 SLC38A1 SLC38A2 SLC39A1 SLC39A10 SLC39A11 SLC39A3 SLC39A7 SLC46A1 SLC6A11 SLC6A19 SLC6A6 SLC71A1 SLC7A11 SLC7A5 SLC8A1 SLCO4C1 SLF2 SLK SLX4IP SMAD5 SMAP1 SMARCA1 SMC3 SMG7 SMIM14 SMOC1 SMS SNAI2 SNAP47 SNAPIN SNF8 SNRK SNRPD1 SNX11 SNX17 SNX25 SNX27 SNX4 SNX7 SOCS6 SON SOS1 SOX11 SOX4 SOX5 SOX7 SP7 SPIN1 SPINT4 SPIRE1 SPRED1 SPRED2 SPRY2 SPTBN1 SPTY2D1 SPZ1 SQSTM1 SREBF2 SRI SRPRB SRSF11 SS18L1 SSB SSH2 SSR3 SSR4 ST14 ST6GALNAC5 STAMBPL1 STARD13 STAU1 STAU2 STBD1 STEAP4 STIMATE STIP1 STK38L STK4 STK40 STON2 STOX2 STRIP2 STRN3 STS STX11 STX3 STX6 STXBP1 STYX SUCO SUDS3 SUMF1 SUMF2 SUN1 SUPT20H SUPT7L SYNE1 SYNE2 SYNJ1 SYNPR SYT13 SYT4 SYVN1 SZRD1 TACC1 TADA2B TAF5L TAFA4 TANC1 TAOK2 TARS1 TAX1BP1 TBC1D2 TBC1D23 TBC1D30 TBC1D4 TBC1D5 TBL1XR1 TCEAL1 TCEAL8 TCTN1 TDG TEAD1 TES TET2 TEX19 TEX2 TEX30 TFEB TFPI TFRC TGFBR1 TGFBR3 TGM7 TGOLN2 THAP1 THAP2 THBS1 TIA1 TIAL1 TIAM1 TIMM17A TKTL2 TLCD4 TLE4 TLN1 TLR7 TM2D2 TM4SF1 TM9SF4 TMBIM6 TMC7 TMCC1 TMED10 TMED5 TMED7 TMED7-TICAM2 TMEM123 TMEM14A TMEM14C TMEM165 TMEM167B TMEM170A TMEM178B TMEM18 TMEM183A TMEM214 TMEM245 TMEM248 TMEM266 TMEM38B TMEM47 TMEM9B TMF1 TMOD3 TMPO TMPRSS11A TNFAIP1 TNFRSF14 TNFRSF21 TNKS2 TNNC2 TNPO1 TNPO3 TNRC6A TNRC6B TNRC6C TNS1 TNS4 TOM1 TOM1L2 TOMM6 TOMM70 TOR1AIP2 TP53 TP53INP1 TPD52 TPGS2 TPM3 TPRG1L TPTE2 TRAF4 TRAK2 TRAP1 TRAPPC10 TRAPPC14 TRAPPC3 TRAPPC4 TRDN TRIB2 TRIB3 TRIM2 TRIM3 TRIM39 TRIM59 TRIOBP TRMT10C TRMT1L TRMT2B TSKU TSPAN10 TSPAN13 TSPAN17 TSPYL1 TTBK2 TTC19 TTC3 TTI1 TTLL11 TUBA8 TUBAL3 TUBB TUBB2B TUBB4A TUBB4B TUBE1 TUBG1 TUBGCP4 TUSC2 TVP23B TXNIP TXNRD1 TYW1 UBAP1 UBAP2 UBASH3B UBE2A UBE2D3 UBE2E2 UBE2K UBE2S UBE2V2 UBE2W UBE3B UBE3C UBFD1 UBN2 UBR3 UBR4 UBR5 UBXN1 UGT8 UHMK1 UHRF1 ULK3 UQCC6 UQCRQ URB2 USF3 USP3 USP33 USP34 USP47 USP48 USP9X UTS2 UVRAG VAMP2 VAMP4 VASH1 VCF1 VEPH1 VKORC1L1 VMP1 VPS37A VPS37B VPS51 VTI1B WAC WASF2 WASL WBP1L WDFY1 WDR3 WDR36 WDR47 WDR59 WDR76 WIPF2 XAF1 XKR8 XPNPEP3 XPR1 XRN1 XYLT2 YAF2 YARS1 YES1 YIPF4 YOD1 YPEL1 YPEL4 YPEL5 YRDC YTHDC1 YTHDF1 YTHDF3 YWHAB YWHAG YWHAQ ZBED2 ZBED6 ZBTB18 ZBTB34 ZBTB35 ZBTB41 ZBTB44 ZBTB5 ZBTB7A ZBTB8A ZC3H6 ZC3H7A ZC3HAV1 ZCCHC14 ZCCHC2 ZDHHC15 ZDHHC17 ZDHHC6 ZDHHC7 ZFC3H1 ZFP36L1 ZFP41 ZFP64 ZFPM2 ZFTA ZFYVE26 ZKSCAN8 ZMAT3 ZMYM1 ZNF121 ZNF134 ZNF136 ZNF146 ZNF148 ZNF224 ZNF225 ZNF239 ZNF24 ZNF264 ZNF274 ZNF281 ZNF32 ZNF395 ZNF398 ZNF408 ZNF43 ZNF460 ZNF462 ZNF512B ZNF526 ZNF543 ZNF574 ZNF610 ZNF614 ZNF618 ZNF680 ZNF704 ZNF778 ZNF804A ZNF875 ZNF92 ZNFX1 ZNRF1 ZPLD1 ZSWIM6 ZZZ3
Column: 40104_2024_1008_MOESM3_ESM.xlsx-TarBase_v_8_UP_OF-EVS-TarBase_v_8_list_of_genes_modulated_by_the_miRNA_up_regulated_in_OF-EVs

Genes (1819): AARS2 ABCA13 ABCB7 ABCC5 ABCD3 ABHD12 ABHD17B ABHD5 ABI2 ABLIM1 ACACB ACBD5 ACKR3 ACOT13 ACSL3 ACTR8 ACVR1 ACVR2A ACVR2B ADAM10 ADAM22 ADAM33 ADAMTS4 ADAMTS5 ADAMTS6 ADCY1 ADCY7 ADGRL2 ADNP ADNP2 ADRM1 AEBP2 AFF1 AFF4 AGFG1 AGGF1 AGTR2 AHDC1 AHI1 AK4 AKAP11 AKAP13 AKAP6 AKAP9 AKIRIN1 AKR1A1 AKTIP ALCAM ALDH3B2 ALDOA ALMS1 ALPI ALS2 ALYREF AMER2 AMIGO2 AMOT AMPD3 AMPH ANAPC13 ANAPC5 ANGPTL4 ANK3 ANKH ANKRA2 ANKRD44 ANKRD49 ANKRD50 ANKRD52 ANKUB1 ANO2 ANP32A ANXA4 AP1G1 AP1G2 AP2M1 AP3B1 AP3M1 AP4E1 APBA2 APBB1 APBB2 APC APH1A APLP2 APOL6 APOLD1 AQP3 ARCN1 ARF1 ARF4 ARFGEF1 ARFGEF3 ARFIP1 ARFIP2 ARHGAP35 ARHGAP5 ARHGEF17 ARHGEF9 ARID1A ARID3A ARID3B ARL14 ARL2BP ARL4A ARL6IP1 ARL8B ARMC10 ARMC5 ARPC1A ARPP19 ARPP21 ARRDC3 ARSJ ARVCF ASB13 ASPH ASPHD1 ASPNAT ATAD2B ATF7IP ATG13 ATG16L1 ATG3 ATG4B ATL3 ATM ATP10B ATP11A ATP1A1 ATP2B4 ATP5F1B ATP5F1E ATP5ME ATP5MJ ATP5PB ATP6AP2 ATP6V0D1 ATP7A ATP8A1 ATXN1 ATXN10 ATXN1L AVL9 AVPI1 AXL B2M B3GALT5 B3GAT3 B4GALT1 B4GALT5 B4GALT6 BAALC BABAM1 BACE2 BACH1 BAX BAZ1A BAZ2A BAZ2B BBOF1 BBX BCAT1 BCCIP BCHE BCL11A BCL2L11 BCL2L13 BCL2L2 BCL3 BCL7A BCL7B BCLAF1 BCOR BDNF BEND3 BHLHE41 BIK BLTP2 BNIP2 BPGM BPNT1 BROX BRPF1 BRWD1 BTBD1 BTBD3 BTBD7 BTG2 BTG3 BTN3A1 BTNL3 BTRC C10orf88 C11orf42 C17orf78 C19orf12 C1GALT1 C1QTNF6 C1orf21 C2CD3 C2orf42 C2orf69 C6orf120 C6orf62 CA10 CA13 CAB39 CACNB4 CACNG6 CADM1 CADPS CALD1 CALM1 CALN1 CALR CAMSAP2 CAMTA1 CAND1 CANX CAP1 CAPN13 CAPN2 CAPNS1 CAPS2 CASP4 CASP9 CAST CASZ1 CAV2 CAVIN1 CBL CBX3 CBX6 CBX8 CBY1 CCDC152 CCDC186 CCDC197 CCDC28A CCDC50 CCDC6 CCDC68 CCDC92 CCL11 CCL17 CCL19 CCL28 CCL5 CCN1 CCN2 CCNA2 CCNB1 CCNC CCND1 CCND2 CCNF CCNG1 CCNI CCP110 CCT4 CCT6A CD164 CD274 CD300A CD83 CDC20 CDC27 CDC42EP2 CDC6 CDC7 CDCA5 CDH1 CDH20 CDH7 CDK10 CDK12 CDK14 CDK19 CDK5R1 CDK6 CDK8 CDKN1A CDKN1B CDKN1C CEBPD CEBPG CELF1 CEMIP2 CEND1 CENPF CENPP CEP350 CERS5 CERS6 CFAP97 CFL2 CHAC1 CHCHD3 CHMP3 CHMP4B CHST15 CIAO2B CIDEA CIT CKB CKLF CLCN3 CLCN6 CLDN1 CLN6 CLPTM1 CLSPN CLTC CMC2 CMIP CNIH4 CNOT1 CNOT11 CNOT4 CNOT6 CNOT7 CNTN4 COL4A1 COLGALT1 COPB1 COPS2 COPS5 COPZ1 COQ9 CPA3 CPEB4 CPM CPNE5 CREB1 CREB3L2 CRIM1 CRIPT CRISP1 CRKL CRTC1 CRTC3 CRY2 CSDE1 CSE1L CSF1 CSGALNACT1 CSNK1A1 CSRNP3 CSRP1 CSTF2T CSTPP1 CTHRC1 CTNNA1 CTNND2 CTSA CUL1 CUL3 CUL5 CUL7 CUX1 CX3CR1 CXCL1 CXCL2 CXCL5 CXCL8 CYB5R4 CYBRD1 CYLD CYTH3 CYYR1 DAG1 DAZAP2 DCAF11 DCAF16 DCAF7 DCBLD2 DCK DCP1A DCP2 DCPH1 DDAH1 DDB1 DDHD2 DDIT3 DDR1 DDR2 DDX3X DDX6 DECR1 DEDD DEK DENND11 DENND1B DENND2D DENND4B DERL2 DHCR24 DHX36 DICER1 DIO3 DIP2B DIPK2A DKK1 DLG2 DLGAP1 DLX2 DLX6 DMD DMPK DMRT2 DMXL1 DNAAF6 DNAH3 DNAJB12 DNAJB4 DNAJB9 DNAJC21 DNAJC3 DNAJC5 DNAJC8 DNM3 DNMT1 DNMT3A DOCK6 DOHH DOK4 DPH3 DPPA4 DPT DPY19L4 DQX1 DR1 DRC2 DRC9 DSCC1 DSEL DSG1 DSG2 DSTYK DTYMK DUOX1 DUS1L DUSP1 DUSP2 DUSP4 DUSP5 DUSP6 DUSP7 DUSP8 DYNC2H1 DYNLL2 DYNLT1 DYRK1A DYRK1B E2F3 E2F5 EAPP ECPAS EEF1G EFHD2 EFNA1 EGR1 EHD3 EIF4B EIF4G2 EIF4H ELF3 ELL ELMOD2 ELOA ELOC ELOVL1 ELOVL4 ELOVL5 EML1 EML4 EMP1 ENDOD1 ENO1 ENPP2 ENPP6 ENTREP3 EOGT EP300 EPB41 EPB41L2 EPDR1 EPM2A EPPK1 EPS15 ERCC4 ERCC6 ERICH5 ERLIN1 ERMP1 ERO1B ERRFI1 ESYT1 ETNK1 EWSR1 EXTL3 EYA2 EYA4 EZR F3 FA2H FAM120A FAM120C FAM135A FAM13B FAM161A FAM168B FAM199X FAM20A FAM219A FAM222B FAM234A FAM3C FAM47E-STBD1 FAM81A FANCD2 FARSB FASN FASTKD4 FBXL3 FBXO28 FBXO30 FBXW11 FCAR FCMR FDFT1 FDPS FEM1B FERRY3 FES FETUB FEZ2 FGD5 FGFRL1 FHL1 FJX1 FLNA FLOT2 FMR1 FNBP1 FNDC1 FNDC3A FNDC3B FNTB FOS FOXF2 FOXN2 FOXN4 FOXO3 FOXQ1 FRMD6 FRS2 FRY FSCB FXR1 FXYD2 FYB2 FYCO1 FYN FYTTD1 FZD10 FZD4 FZD6 GAB1 GABPB1 GABRE GALNT1 GALNT5 GART GAS1 GBF1 GBP3 GBX2 GCLC GCNT4 GDF15 GDF9 GDI1 GDNF GEMIN7 GET1 GFPT1 GFRA1 GGNBP2 GLCCI1 GLCE GLRX GLRX5 GLT8D2 GLUD2 GMFB GMPPB GNA11 GNAI1 GNAI2 GNAS GNB1 GNB5 GNG11 GNPDA1 GNPNAT1 GNPTAB GNS GOLT1B GPAM GPD2 GPHB5 GPI GPR137C GPR143 GPR161 GPRC5A GPRC5C GPSM2 GREB1L GRIA2 GRIN2A GRINA GRK3 GRM3 GRPEL2 GSPT1 GSTCD GTF2A1 GTF2H1 GTF3C2 GTF3C4 GTSF1L GUCY1A1 GXYLT1 H2AC4 H2AX H2BC21 H3C10 H3C2 H3C4 HAUS8 HAVCR1 HBP1 HBS1L HCCS HCFC2 HEATR1 HECTD1 HEMGN HERC5 HERPUD1 HES6 HEY2 HHAT HIBCH HIC2 HIF1A HIF1AN HIPK1 HIRA HIVEP2 HK2 HLA-A HLA-B HMCES HMG20B HMGA2 HMGB1 HMGB3 HMGCR HMGCS1 HMGXB3 HMOX1 HMOX2 HNRNPA2B1 HNRNPA3 HNRNPH3 HNRNPM HOPX HOXD11 HPS1 HPS5 HPS6 HPX HRH4 HSD17B7 HSP90AA1 HSP90B1 HSPA1L HSPA4L HSPA5 HSPA8 HSPB1 HSPD1 HSPE1 HSPH1 HUWE1 IARS1 IDH1 IDH3A IDI1 IER3 IER5L IFI30 IFI44 IFIT1 IFIT2 IFIT3 IFNAR2 IFT172 IFT38 IGF1R IGF2BP1 IGFBP5 IGFBPL1 IGSF10 IKBIP IL13RA1 IL13RA2 IL21R IL4R IL6 IL6ST IMMT INHBA INHBB INO80 INSIG1 INSL4 INSR INTS14 INTS3 IPO4 IPO5 IPO7 IQGAP1 IQGAP2 IRF2BP2 IRF2BPL IRF3 ISCU ISG15 ISG20 ITGA5 ITGAV ITGB8 ITPK1 ITSN2 IZUMO2 JARID2 KANSL1 KARS1 KAT7 KBTBD2 KCNC1 KCNJ10 KCNJ16 KCNJ6 KCNK3 KCNMA1 KCNQ1 KCNQ2 KCTD14 KCTD16 KDM1A KDM1B KDM2A KDM3B KDM5A KERA KHDRBS2 KHNYN KIAA1328 KIF14 KIF18A KIF23 KIF2C KIF5B KLC2 KLF17 KLF4 KLF5 KLF6 KLHDC2 KLHL12 KLHL15 KLHL5 KLRC1 KLRK1 KMT2A KPNA2 KRAS KRR1 KRT17 KRTAP9-4 KTI12 LACRT LAMA2 LAMC2 LAMP1 LAMP2 LARP4B LATS2 LBR LCA5 LCN9 LCOR LCORL LDLR LEMD2 LENG8 LEPROTL1 LGALS8 LHCGR LHFPL2 LIAT1 LIMK1 LIMS1 LIN7C LINS1 LIPA LIPC LIPH LMAN1 LMBRD2 LMLN LMNB1 LMO4 LNPEP LONRF1 LONRF2 LOXL1 LPL LPP LRATD1 LRATD2 LRCH3 LRIG1 LRIG3 LRP4 LRP5 LRPPRC LRRC32 LRRC8B LTAP1 LTBP1 LTK LURAP1L LY6G5B LYPLAL1 LYSMD1 LYSMD2 LZTR1 MACIR MACROH2A1 MAF1 MAL2 MALT1 MAN1A2 MAP1B MAP2K6 MAP3K21 MAP3K8 MAP3K9 MAP4K3 MAPK1IP1L MAPK6 MAPKAPK2 MAPRE2 MAPRE3 MARCHF2 MARCHF7 MARCKS MARK1 MAST1 MAST4 MAT2A MATN3 MATR3 MAZ MBD3 MBNL1 MBOAT2 MCM10 MCM4 MDM2 MDM4 MECP2 MED13 MED14 MED23 MEGF8 MEIS1 MEP1B MESD METTL16 METTL2A MEX3C MFF MFSD12 MFSD6 MICAL2 MID1IP1 MIDEAS MIGA1 MINDY2 MITF MKNK2 MKX MLLT10 MLLT11 MLLT6 MLYCD MMD MMP16 MMS22L MNT MOB1A MOB4 MOK MORF4L1 MOSPD1 MPRIP MPV17 MREG MRPL13 MRPL28 MRPL42 MRPL44 MRPL50 MRPS10 MRPS27 MRPS30 MRPS7 MRTFB MRTO4 MSH2 MSMO1 MT-ND2 MT1F MT4 MTA2 MTA3 MTCH2 MTDH MTF1 MTMR1 MTMR10 MTMR2 MTMR4 MTMR6 MTMR9 MTSS2 MTX3 MUC13 MUTYH MYB MYBL1 MYC MYCBP2 MYCN MYDGF MYEOV MYF5 MYH6 MYO10 MYO5A MYO9A MYOM1 MYZAP NAA15 NAA30 NAA38 NAA50 NANS NAP1L1 NAP1L2 NASP NAT14 NAV2 NCAPD2 NCBP1 NCEH1 NCF2 NCKAP1 NCKAP5 NCKIPSD NCLN NCOA1 NCOA2 NCOA4 NCS1 NDC1 NDE1 NDEL1 NDN NDUFA2 NDUFC2 NDUFV1 NECAP1 NEK6 NELL1 NEURL1B NEURL4 NFAT5 NFIA NFIB NFKB1 NFYA NFYB NID1 NIN NKIRAS2 NLGN4X NME1 NME5 NMRAL1 NNAT NNMT NOC2L NOL10 NOL4L NOP9 NOX4 NPAT NPC1 NPDC1 NPEPL1 NPR2 NPTN NPTX1 NPTXR NPY1R NR1D2 NR2C2 NR3C2 NRARP NRAS NRBP1 NRP1 NRTN NSD3 NSMF NTN1 NTNG1 NUAK1 NUCKS1 NUDT4 NUDT5 NUFIP2 NUP133 NUP153 NUP155 NUP58 NUP93 NXPE3 OASL OBI1 OLFM1 OPA1 OPTN OR1A1 ORC6 OSBP2 OSBPL11 OTUD4 OTUD7B PACRGL PAFAH1B1 PAFAH1B2 PAICS PALB2 PALS1 PAN2 PAN3 PANK1 PANK3 PANX1 PAPPA PAPSS1 PAPSS2 PARP1 PARP12 PARS2 PATL1 PBXIP1 PCBP1 PCCB PCDHA4 PCDHA7 PCDHGB7 PCLO PCNX3 PCNX4 PCSK1 PDCD2 PDE2A PDE3A PDE4D PDE4DIP PDE7A PDIA3 PDIA4 PDK4 PDPR PDS5A PDSS1 PDZD2 PDZK1 PEAK1 PEG10 PER2 PEX5L PFAS PGAM1 PGAP4 PGM2L1 PGR PGRMC1 PGRMC2 PHAX PHF3 PHIP PHKA1 PHKG2 PHLDB2 PHLPP1 PHTF2 PIAS1 PICALM PIEZO1 PIGM PIGS PIGW PIGX PIK3CA PIK3CG PIK3R1 PIK3R3 PIKFYVE PIP4K2A PITPNM2 PKDCC PKP1 PLAGL1 PLCG1 PLEKHA3 PLEKHB2 PLEKHM2 PLEKHO2 PLK1 PLOD2 PLSCR4 PLXDC2 PMAIP1 PNISR PNMA1 PNPLA2 PNPLA6 POGK POLDIP2 POLR2H POU2F1 POU3F2 POU4F3 PPARD PPARGC1B PPIB PPIF PPIG PPIP5K2 PPM1A PPM1F PPM1L PPP1CB PPP1R10 PPP1R12A PPP1R12B PPP1R15B PPP1R37 PPP1R3A PPP2R2A PPP2R3A PPP2R5C PPP3R1 PPP4R3A PPP6R1 PPP6R3 PPRC1 PRDM9 PRELID3B PREPL PRICKLE2 PRKAA1 PRKCB PRKD3 PRNP PROKR2 PROX1 PRPF8 PRRC2C PRTG PRUNE2 PRXL2C PSCA PSEN1 PSG2 PSG5 PSG9 PSIP1 PSKH1 PSMA7 PSMB6 PSMB9 PTAR1 PTCD3 PTEN PTGER2 PTGES3 PTGFRN PTGS2 PTK7 PTP4A1 PTPN14 PTPN23 PTPRA PTPRD PTPRE PTPRJ PUM2 PURB PVR PYROXD2 QKI QRICH1 QSER1 QSOX2 RAB10 RAB11A RAB11FIP3 RAB12 RAB14 RAB1B RAB23 RAB31 RAB34 RAB3B RAB40B RAB5A RAB6A RAB8B RABEP1 RABGEF1 RABL6 RAD21 RAD50 RAD54L2 RAET1E RAG1 RAI14 RALBP1 RALGAPB RALY RANBP2 RAPGEF3 RAPH1 RARA RASA2 RASSF6 RASSF8 RASSF9 RBCK1 RBM18 RBM19 RBM33 RBM38 RC3H1 RC3H2 RCOR1 REDIC1 REEP2 RELCH RELN RELT REST RETREG2 REV3L RFK RFX3 RFX7 RGMA RGS2 RHAG RHBDD1 RHOF RHOV RIBC1 RIMKLB RIMOC1 RIPK4 RLIM RMDN3 RMND5A RNF10 RNF103 RNF115 RNF125 RNF138 RNF141 RNF145 RNF150 RNF182 RNF2 RNF217 RNF44 RNPEPL1 ROBO1 ROCK1 ROPN1L RORA RORC RPF2 RPIA RPL11 RPL23A RPS29 RPS6KA3 RPTOR RRAGB RRM2 RRM2B RRP15 RSBN1L RSL1D1 RSRP1 RTL3 RTL8B RTN3 RTN4 RUBCN RUNX3 RYR2 S100A10 S1PR1 SACM1L SACS SAE1 SAG SALL4 SAMD12 SAMD15 SAMTOR SANBR SARAF SASH1 SAT1 SATB2 SBF2 SC5D SCAF11 SCARA3 SCD SCIN SCML1 SCOC SEC23A SEC23B SEC23IP SEC31A SECISBP2L SEH1L SELENOF SELENOI SEMA4C SENP2 SENP3 SENP5 SEPTIN11 SERAC1 SERBP1 SERINC1 SERPINE1 SERPINE2 SESN2 SESN3 SESTD1 SET SETD7 SETX SF3A2 SF3B3 SFT2D2 SFXN1 SFXN5 SGCB SGIP1 SGK1 SHISAL1 SHMT2 SHOC2 SIGMAR1 SIRPB1 SIRT7 SIVA1 SIX4 SKIC3 SKOR1 SLC11A2 SLC12A2 SLC12A7 SLC16A6 SLC16A9 SLC1A2 SLC1A3 SLC20A2 SLC22A15 SLC22A23 SLC22A3 SLC22A5 SLC25A18 SLC25A24 SLC25A28 SLC25A3 SLC25A36 SLC25A38 SLC25A44 SLC2A1 SLC2A3 SLC32A1 SLC35F6 SLC37A3 SLC38A1 SLC38A2 SLC39A1 SLC39A10 SLC39A11 SLC39A3 SLC39A7 SLC46A1 SLC6A11 SLC6A19 SLC6A6 SLC71A1 SLC7A11 SLC7A5 SLC8A1 SLCO4C1 SLF2 SLK SLX4IP SMAD5 SMAP1 SMARCA1 SMC3 SMG7 SMIM14 SMOC1 SMS SNAI2 SNAP47 SNAPIN SNF8 SNRK SNRPD1 SNX11 SNX17 SNX25 SNX27 SNX4 SNX7 SOCS6 SON SOS1 SOX11 SOX4 SOX5 SOX7 SP7 SPIN1 SPINT4 SPIRE1 SPRED1 SPRED2 SPRY2 SPTBN1 SPTY2D1 SPZ1 SQSTM1 SREBF2 SRI SRPRB SRSF11 SS18L1 SSB SSH2 SSR3 SSR4 ST14 ST6GALNAC5 STAMBPL1 STARD13 STAU1 STAU2 STEAP4 STIMATE STIP1 STK38L STK4 STK40 STON2 STOX2 STRIP2 STRN3 STS STX11 STX3 STX6 STXBP1 STYX SUCO SUDS3 SUMF1 SUMF2 SUN1 SUPT20H SUPT7L SYNE1 SYNE2 SYNJ1 SYNPR SYT13 SYT4 SYVN1 SZRD1 TACC1 TADA2B TAF5L TAFA4 TANC1 TAOK2 TARS1 TAX1BP1 TBC1D2 TBC1D23 TBC1D30 TBC1D4 TBC1D5 TBL1XR1 TCEAL1 TCEAL8 TCTN1 TDG TEAD1 TES TET2 TEX19 TEX2 TEX30 TFEB TFPI TFRC TGFBR1 TGFBR3 TGM7 TGOLN2 THAP1 THAP2 THBS1 TIA1 TIAL1 TIAM1 TIMM17A TKTL2 TLCD4 TLE4 TLN1 TLR7 TM2D2 TM4SF1 TM9SF1 TM9SF4 TMBIM6 TMC7 TMCC1 TMED10 TMED5 TMED7 TMED7-TICAM2 TMEM123 TMEM14A TMEM14C TMEM165 TMEM167B TMEM170A TMEM178B TMEM18 TMEM183A TMEM214 TMEM245 TMEM248 TMEM266 TMEM38B TMEM47 TMEM9B TMF1 TMOD3 TMPO TMPRSS11A TNFAIP1 TNFRSF14 TNFRSF21 TNKS2 TNNC2 TNPO1 TNPO3 TNRC6A TNRC6B TNRC6C TNS1 TNS4 TOM1 TOM1L2 TOMM6 TOMM70 TOR1AIP2 TP53 TP53INP1 TPD52 TPGS2 TPM3 TPRG1L TPTE2 TRAF4 TRAK2 TRAP1 TRAPPC10 TRAPPC14 TRAPPC3 TRAPPC4 TRDN TRIB2 TRIB3 TRIM2 TRIM3 TRIM39 TRIM59 TRIOBP TRMT10C TRMT1L TRMT2B TSKU TSPAN10 TSPAN13 TSPAN17 TSPYL1 TTBK2 TTC19 TTC3 TTI1 TTLL11 TUBA8 TUBAL3 TUBB TUBB2B TUBB4A TUBB4B TUBE1 TUBG1 TUBGCP4 TUSC2 TVP23B TXNIP TXNRD1 TYW1 UBAP1 UBAP2 UBASH3B UBE2A UBE2D3 UBE2E2 UBE2K UBE2S UBE2V2 UBE2W UBE3B UBE3C UBFD1 UBN2 UBR3 UBR4 UBR5 UBXN1 UGT8 UHMK1 UHRF1 ULK3 UQCC6 UQCRQ URB2 USF3 USP3 USP33 USP34 USP47 USP48 USP9X UTS2 UVRAG VAMP2 VAMP4 VASH1 VCF1 VEPH1 VKORC1L1 VMP1 VPS37A VPS37B VPS51 VTI1B WAC WASF2 WASL WBP1L WDFY1 WDR3 WDR36 WDR47 WDR59 WDR76 WIPF2 XAF1 XKR8 XPNPEP3 XPR1 XRN1 XYLT2 YAF2 YARS1 YES1 YIPF4 YOD1 YPEL1 YPEL4 YPEL5 YRDC YTHDC1 YTHDF1 YTHDF3 YWHAB YWHAG YWHAQ ZBED2 ZBED6 ZBTB18 ZBTB34 ZBTB35 ZBTB41 ZBTB44 ZBTB5 ZBTB7A ZBTB8A ZC3H6 ZC3H7A ZC3HAV1 ZCCHC14 ZCCHC2 ZDHHC15 ZDHHC17 ZDHHC6 ZDHHC7 ZFC3H1 ZFP36L1 ZFP41 ZFP64 ZFPM2 ZFTA ZFYVE26 ZKSCAN8 ZMAT3 ZMYM1 ZNF121 ZNF134 ZNF136 ZNF146 ZNF148 ZNF224 ZNF225 ZNF239 ZNF24 ZNF264 ZNF274 ZNF281 ZNF32 ZNF395 ZNF398 ZNF408 ZNF43 ZNF460 ZNF462 ZNF512B ZNF526 ZNF543 ZNF574 ZNF610 ZNF614 ZNF618 ZNF680 ZNF704 ZNF778 ZNF804A ZNF875 ZNF92 ZNFX1 ZNRF1 ZPLD1 ZSWIM6 ZZZ3
Column: 40104_2024_1008_MOESM3_ESM.xlsx-TarBase_v_8_UP_OF-EVS-Unnamed_1

Genes (309): ABCA13 ABCB7 ABLIM1 ACACB ACVR1 ADAM33 ADAMTS4 ADAMTS6 ADGRL2 AGGF1 AGO1 AGO2 AGTR2 AHI1 AKAP11 ALCAM ALDH3B2 ALPI ANKUB1 AP4E1 APBA2 APBB1 APBB2 ARID3A ARL8B ASB13 ATP10B ATP6AP2 ATP7A AVPI1 BAX BAZ2B BCL11A BIK BPGM BTBD3 BTBD7 BTNL3 C1GALT1 CA10 CALN1 CAPN13 CCDC197 CCDC92 CCL11 CCL17 CCL19 CCL28 CCNA2 CCNC CCT6A CD300A CDH20 CDK19 CDKN1B CEBPG CIDEA CKLF CLCN3 CLSPN CNOT4 CPA3 CPNE5 CRISP1 CSF1 CSTF2T CTHRC1 CUL5 CXCL5 CYB5R4 DCK DCP2 DCPH1 DDX6 DICER1 DIPK2A DLG2 DLX6 DMRT2 DNAAF6 DNAH3 DNAJB4 DNMT1 DPT DRC9 DSG1 EML4 ENPP6 EOGT EPB41 EYA4 FAM81A FBXO28 FBXW11 FCAR FETUB FLOT2 FOXN4 FSCB FXYD2 FYB2 GAS1 GDF9 GDNF GFRA1 GLRX5 GMPPB GNAI2 GPHB5 GPR143 GPRC5A GSTCD GTSF1L HAVCR1 HEMGN HEY2 HIF1AN HLA-A HMGB1 HMGB3 HMOX1 HRH4 HSP90AA1 IFT38 IGFBP5 IGFBPL1 IGSF10 IL13RA2 IL21R INHBA ITGA5 ITGB8 ITSN2 IZUMO2 JARID2 KCNJ16 KCNJ6 KCNQ2 KCTD14 KDM1B KHDRBS2 KIF2C KLF6 KLHL12 KLRC1 KLRK1 LACRT LAMC2 LCA5 LCN9 LEPROTL1 LHCGR LIPC LNPEP LOXL1 LPL LRP4 LYSMD1 MACROH2A1 MAP3K9 MARCHF2 MAST1 MATN3 MAZ MCM10 MECP2 MEP1B MKX MORF4L1 MRPL28 MRPS27 MT4 MTMR10 MTX3 MUC13 MYF5 MYOM1 NCKIPSD NCS1 NDN NIN NLGN4X NME5 NOL10 NOX4 NPEPL1 NPTX1 NR3C2 NRAS NTN1 NXPE3 OBI1 OR1A1 OSBP2 OSBPL11 OTUD4 PATL1 PCDHA4 PDSS1 PDZK1 PIK3CA PIK3CG PKP1 PLXDC2 PNPLA2 POU4F3 PPP1R3A PPP2R3A PPP6R1 PRKAA1 PRKD3 PRNP PROKR2 PROX1 PSG2 PSG9 PTGER2 RAB12 RAB14 RAB34 RAB3B RAPH1 RASSF6 RBM38 REDIC1 RFX3 RGMA RHAG RHOF RHOV RNF150 ROCK1 ROPN1L RORC RPIA RTL3 RTN4 RUNX3 SAG SECISBP2L SERAC1 SESN3 SESTD1 SLC12A7 SLC22A3 SLC22A5 SLC25A18 SLC32A1 SLC38A2 SLC39A11 SLC6A19 SLC7A11 SLCO4C1 SMARCA1 SNAI2 SNAPIN SNRPD1 SOX11 SPINT4 SPZ1 SSR3 ST6GALNAC5 STARD13 STEAP4 STON2 STS STX6 SUMF1 SUMF2 SYNE1 SYNE2 TACC1 TBL1XR1 TGM7 TKTL2 TMEM14A TMEM266 TMEM47 TMPRSS11A TNRC6A TNRC6B TOM1L2 TOMM70 TPGS2 TPTE2 TRDN TUBA8 TUBAL3 TUBG1 TXNIP UBE2D3 UGT8 UHMK1 USP33 USP48 UTS2 VCF1 VPS37A VPS37B WASL YPEL1 YPEL4 YWHAB ZCCHC2 ZDHHC15 ZDHHC17 ZDHHC6 ZFYVE26 ZPLD1
Column: 40104_2024_1008_MOESM3_ESM.xlsx-Common_element_UP_OF-EVS-Unnamed_1

Paper: PMC10993494 (part 1 of 10)
